Paper: PMC13508431
Source: Rummagene, which extracts columns of genes from supplementary tables. Genes are given as human symbols even where the study used another organism, and not in the table's order.

Column: v1.xml-Table_4-Unnamed_8; 10194_2026_2469_MOESM1_ESM.xlsx-Supplementary_Data_14-Unnamed_9
Genes (8): SYMPK AFAP1 ONECUT1 HEY2 PARD6A TMEM41B ST13 ATOX1

Column: 10194_2026_2469_MOESM1_ESM.xlsx-Supplementary_Data_6-Unnamed_1
Genes (82): SNCAIP ACD PCMT1 DMWD PLXNB1 TJP2 LRP1 ADRA2B YAP1 PTPMT1 IRAG1 ZBTB4 SNX24 DISC1 MRGPRE ZNF654 UFL1 MLLT10 PARD6A SF3B4 MTF1 KIAA0040 MACF1 ONECUT1 CCDC51 SLC35G6 CIAO1 PHACTR1 CAMTA1 ONECUT2 KATNA1 TMA7 MLXIPL CALCB HEY2 TRPM8 ST3GAL3 ARMS2 LATS1 LRCH1 TBL2 POLR2A CORO7 MANEAL FNBP4 CFDP1 HIC1 AFAP1 RNF213 POU4F3 ICA1L CCS RPRD2 NUP43 MEF2D HTRA1 LRP11 DMAC2 GLRA1 RIPOR1 TARS2 CACNA1A FAM180B PROX2 RBM20 RBM14 ZC3H7B HEYL INPP5A DNAJA3 B3GNT8 PRDM16 GPR149 SPEM2 DENND5A TMEM127 ASTL MRC2 REST CTSF DPH1 RAB3IL1

Column: 10194_2026_2469_MOESM1_ESM.xlsx-Supplementary_Data_8-Unnamed_1
Genes (85): RPS6KL1 YAP1 MLLT10 CSTPP1 CTSF ATP6V0B CCDC51 GPAT2 NKX2-5 KCTD19 ADRA2B SMG6 BMP8A TMA7 NDUFS3 TMEM127 TREX1 FXN CCS BCL7B INPP5B ECM1 HIC1 NGF SHISA5 MLXIPL LATS1 ARMS2 NUP43 MRC2 KIAA0040 ZNF654 BCAR1 FADS3 ZBTB4 HMOX2 RAB3IL1 NMRAL1 ST13 MCL1 NOA1 MEF2D STAT6 HTRA1 RNF213 HEY2 SYMPK FBXW12 C3orf38 ATG13 ACYP1 LRP4 ADAMTSL4 CFDP1 TMEM41B SLC35G6 PARD6A C1QTNF4 REST STARD7 TSPAN2 MRGPRE CKAP5 LRRC36 MTF1 CACNA1A PLXNB1 PCMT1 ASTL PHACTR1 ATOX1 C16orf96 RASSF5 TMEM170A ONECUT1 AFAP1 ACO2 TNFSF13 CHRNB1 DYRK3 CORO7 LRP1 TEF B9D2 DLST

Column: 10194_2026_2469_MOESM1_ESM.xlsx-Supplementary_Data_9-Unnamed_3
Genes (75): ZNF654 ASTL KCTD19 NDUFS3 KIAA0040 C16orf96 FXN TMEM127 FADS3 ADAMTSL4 MEF2D DYRK3 C1QTNF4 DLST PARD6A C3orf38 SYMPK RNF213 NGF MTF1 MRGPRE CSTPP1 FBXW12 LRP4 PLXNB1 ARMS2 CCDC51 PCMT1 STARD7 HMOX2 HIC1 ACYP1 ONECUT1 CFDP1 MRC2 BCAR1 MLXIPL CTSF TSPAN2 CORO7 PHACTR1 MCL1 TMA7 NUP43 TMEM41B LRP1 ATOX1 TNFSF13 REST MLLT10 YAP1 CCS NMRAL1 LATS1 RPS6KL1 INPP5B AFAP1 SLC35G6 GPAT2 NKX2-5 ZBTB4 TREX1 SHISA5 HEY2 ECM1 ADRA2B ST13 RAB3IL1 SMG6 BCL7B TMEM170A CKAP5 BMP8A CHRNB1 LRRC36

Column: 10194_2026_2469_MOESM1_ESM.xlsx-Supplementary_Data_10-Unnamed_1
Genes (20): NMRAL1 CCS LRRC36 YAP1 TMEM170A ECM1 ASTL NDUFS3 RAB3IL1 HMOX2 TMA7 PARD6A MCL1 MLXIPL NGF NKX2-5 SYMPK TSPAN2 CFDP1 ZNF654

Column: 10194_2026_2469_MOESM1_ESM.xlsx-Supplementary_Data_12-Unnamed_9
Genes (62): TMEM170A TSPAN2 ASTL YAP1 CSTPP1 ACYP1 CCDC51 LRP1 CORO7 PLXNB1 KIAA0040 C16orf96 PCMT1 MLXIPL SLC35G6 NDUFS3 STARD7 REST RAB3IL1 BCAR1 GPAT2 LATS1 MEF2D SMG6 ZBTB4 RNF213 SHISA5 CKAP5 TMA7 LRP4 MRC2 RPS6KL1 C1QTNF4 HIC1 PHACTR1 FADS3 INPP5B CFDP1 FBXW12 C3orf38 NGF BCL7B DLST ARMS2 MLLT10 ADRA2B DYRK3 TMEM127 ECM1 TNFSF13 CHRNB1 ZNF654 FXN HMOX2 CTSF TREX1 MTF1 NKX2-5 MRGPRE BMP8A ADAMTSL4 NUP43
